Gene lists read by software from the paper's tables and supplementary files (Rummagene). Names were converted to human gene symbols, whatever the organism studied; row order is not kept.

Genes (187): ABCA3 ABCC4 ACOT7 ADGRL1 AFG2B AFG3L2 AGFG1 AGPAT3 AJUBA AK2 AMOTL1 ANKRD29 ARK2C ARNT2 ARSB ASB3 ATL2 ATP11C ATP2C1 AURKAIP1 BCL2L11 BIRC3 CAPRIN1 CD200 CEP192 CHST12 CLASP1 CLEC7A CNOT9 CNTNAP2 COA1 COL16A1 COL22A1 COL4A4 COL5A1 COL7A1 CROT CTLA4 CXCL10 CYP27B1 DDB2 DEGS1 DENND5A DLG5 DMD DPY19L1 DPYSL2 EFNB2 EIF5A2 EPHB2 ERAP1 ERICH1 EXT1 FADS1 FANCD2 FAS FERMT1 FGD6 FGF2 FJX1 FMNL2 FOXK1 FRMD4A FZD7 GAD1 GADD45A GJA1 GPATCH2L GTF2H1 HDGFL3 HELLS HIVEP1 HOXA10 HSPD1 ICAM1 IDH1 IGF2BP3 INPP1 INTS4 ITGAV ITGB6 KDSR KLRG2 KREMEN1 LAMA3 LAMB1 LCTL LIFR LIMS1 LPIN2 LRIG3 LY75 MAP7D2 MAST4 MBNL2 MCM7 MMD MOV10 MRPL50 MTRR NAP1L4 NAV1 NEDD1 NFE2L3 NFKBIA NLRP2 NMT1 NMT2 NPNT NUAK1 NUB1 OLFM1 PAPOLG PAPSS2 PARM1 PDLIM4 PGAP1 PHF20L1 PIAS1 PIKFYVE PIWIL4 PLA2G4C PLD1 PLXNA1 PMAIP1 POGLUT1 POLR1B POMGNT1 PPA2 PPFIBP2 PRPF18 PRRX1 PTGS2 PTPRF RABGAP1 RANBP17 RBBP8 RBFOX2 RCC2 RCN1 RNF43 RWDD2B SDK2 SEMA6A SFXN1 SH2B3 SLC1A3 SLC25A12 SOCS1 SPAG9 SPATS2 SRD5A1 SSTR2 SYNPO2 THBS4 TLR5 TM7SF3 TMX3 TNFAIP3 TNFRSF10B TNFSF15 TRAF1 TRIM33 U2AF1 UBD URB1 USP31 UXS1 VANGL2 VCAM1 VRK2 WDR47 WRAP73 XKR4 ZBED3 ZBTB35 ZDBF2 ZNF112 ZNF207 ZNF225 ZNF226 ZNF260 ZNF430 ZNF559 ZNF584 ZNF697 ZNF775
Column: sj-docx-1-onc-10.1177_11795549221113244.docx-0-Gene_Symbol
Caption: sj-docx-1-onc-10.1177_11795549221113244 – Supplemental material for Roundabout Guidance Receptor 1 Is an Emerging Prognostic Biomarker for Nasopharyngeal Carcinoma  Click here for additional data file

Genes (185): ABCC6 ACOT8 ACTN1 AHNAK2 AKAP14 AKR1C3 ANKHD1 ANXA1 ANXA11 APOO ATG9B ATN1 ATP2C2 ATP5MG B3GNT7 BACE2 BAG6 BDH1 BICDL2 BRS3 CA5B CALM1 CAPN5 CAPS CAPSL CCL28 CCNB3 CDH26 CDS1 CETN2 CFAP251 CGN CHP2 CHST4 CHST9 CLIC6 CMTM4 COBL CR1 CRACR2B CREM DAZAP2 DHCR24 DLG3 DNAAF19 DNAH1 DNAH3 DNAJC5 DNER DRC8 EBAG9 EIF3B ELF3 EPB41L4B EPPIN EXPH5 FAM81B FAM8A1 FMO5 FRMPD2 GABPB2 GCLM GCNT2 GOLM2 GOLPH3L GRIN3B GSTA3 H2AJ HEBP2 HSBP1 HSD17B8 HYDIN IFT172 KLHDC9 KRT23 KRT7 LCN2 LRRC27 MAP1A MAPK8IP1 MESP1 MGST1 MGST3 MLYCD MORN2 MPC1 MSRA MT1E MT1F MT1G MT1H MT1HL1 MT1X MTF1 MUC1 MYCBP MYEOV MYH14 MYO1D NEK11 NHERF1 NQO1 NSF NUCB2 OSR1 PACRG PALMD PEX11A PHYH PKN3 PLCE1 PLEKHH1 POR PPP1R11 PPP2R5A PRICKLE1 PROCA1 PROM1 PROS1 PTPRN2 PTS PYGL RAB17 RAB40B RALGPS2 RBKS RBM24 RDH10 REXO2 RHOD RSPH4A RSPH6A RUNDC3A S100A6 S100P SACK1E SAMM50 SAT1 SERF2 SERINC2 SERPINB3 SERPINB4 SERPINB6 SERTAD4 SGMS2 SH3GLB1 SHC1 SLAIN2 SLC27A2 SLC34A2 SLC35C1 SLC6A2 SNX3 SORBS2 SORT1 SOX30 SPA17 SPATA17 STBD1 STIM1 SUN1 SYTL3 TFCP2L1 THRB TMC5 TMED10 TMEM121 TMEM125 TMEM14B TMEM53 TMEM59 TOPORS TREML2 TRIM13 TRIP4 TXN UAP1 UBASH3B UGP2 UPK1B VCF2 VTCN1 VWA5A XPNPEP2 ZBTB7C
Column: sj-docx-1-onc-10.1177_11795549221113244.docx-1-Gene_Symbol

Paper: PMC9310334
